Paper: PMC11640949
Source: Rummagene, which extracts columns of genes from supplementary tables. Genes are given as human symbols even where the study used another organism, and not in the table's order.

Column: ijms-25-12628.nxml-Table_2-Unnamed_0
Genes (10): IL10 MT-CO2 HPRT1 CCL5 NLRP3 GAPDH CCR2 CCL2 CXCL8 IL6
